Paper: PMC12765017
Source: Rummagene, which extracts columns of genes from supplementary tables. Genes are given as human symbols even where the study used another organism, and not in the table's order.

Column: 42003_2025_Article_9225.nxml-Table_3-Gene_Name
Genes (24): ERCC4 RIF1 MDC1 NSD2 POLQ TP53 MSH6 LIG1 SIRT6 KAT5 ATM MUTYH BARD1 NEIL1 MLH3 ACD MUS81 MRE11 TIMELESS MCM9 POT1 MSH3 POLD3 DCLRE1C

Column: 42003_2025_9225_MOESM1_ESM.pdf-1-BMP5
Genes (7): FOXA1 ACSL6 CNTNAP2 WNK2 SCG5 PDE4DIP RET

Column: 42003_2025_9225_MOESM1_ESM.pdf-8-Unnamed_1
Genes (5): RAP1GDS1 H3-3B SIRPA POLG MUC4

Column: 42003_2025_9225_MOESM1_ESM.pdf-12-CDK5R1
Genes (83): DNAI3 GCKR CFTR DLGAP3 GRAP2 WNT16 GABRR2 CD82 GPR101 LRRC7 GDF15 ACTRT3 ZBP1 CLEC20A RTN4 ZBTB7C SOX5 PRELID3A FAM110C NPAS4 KMO TENM3 ZNF536 CATSPERQ FSD2 TENT5A FNDC4 ITIH1 PDE4DIP JAM2 SEC14L4 LINGO4 GUCY1A2 LBP CEP126 PPM1E HTR7 SERPINA3 DGKE DPEP2 OSGIN1 SAA1 C8orf89 FAM163B KRT14 GARIN6 RPS6KL1 S100A5 SMTNL2 RADIL TRIM67 PAMR1 SCIN SPATA46 NECTIN3 PLAC8 CLMP MYCL GCNT7 PDE3B LHPP COL8A1 HLA-DQB1 ELFN2 GRID2 DAO SLC25A44 C17orf113 DNAI1 CNGB1 ZMAT5 PCDHA5 RBFOX3 GPR137C SUSD4 MESP2 DEPDC1B ANKRD9 NPPA AQP4 SERTAD4 GLRB NTSR2

Column: 42003_2025_9225_MOESM1_ESM.pdf-13-LRRK1
Genes (80): C1QL3 SLC16A5 BTC ADRA1D CARD8 CASQ1 CABP1 ASB5 MYL3 ARHGAP4 NR0B1 C2CD4B BIK CBS ASCL2 CCDC169 TLR9 PRSS12 BHLHE22 C1QTNF4 CD24 MYBPC1 TACR2 SIRT2 ASB11 ANO2 RAP1GAP SGK2 SLC2A5 TNFSF13 MT3 CCDC40 ZNF385C ANXA9 CD247 AGAP1 ASL RPTN RHOU RARB CCNJL C2CD4A SEPTIN12 AQP12B APC2 SOX10 PNMA6A AFMID SPATA16 CAMK2N2 NKX6-2 MYL2 BGLAP CAPN11 ALPK3 PHKG1 CAPN12 STEAP4 TENT5B ABCD2 BFSP2 AMIGO1 ATP1B4 SLC18A2 ZC3H12D AQP3 BHLHA15 CC2D2B CD1E ASB1 AQP6 MSRB3 ABAT MYBL2 AFF3 ABCA8 ARSL REEP6 BLID CCDC180

Column: 42003_2025_9225_MOESM1_ESM.pdf-14-CDC42EP4
Genes (83): FOXE1 CGREF1 FAM25A FBXO32 GZMA GP9 GALNT16 CHADL DCX HES2 GRID2IP GPR135 FSCN2 FNDC3B GPT2 ELOVL7 EFNB3 CHPT1 DIPK2A DLX6 DIRAS1 CHST13 CHGA DNAJC6 FUT7 EEF1A2 CLCF1 DRP2 HOXD8 FAM181B EFS HAPLN4 HS3ST3A1 GBX1 GRIN2C FJX1 HPX HMGA2 FAM20A FAM133A CNGA4 CHRNA3 GCNT1 FOXN4 ENHO DRC1 FAM174B FGF23 DIO3 EPHA6 CEL CES5A DEUP1 ELFN1 FAM3D CELF6 CLDND2 CLDN23 CTSV GABRR1 CLCNKA FEZF1 CFAP53 CTXND1 GDF6 EPHX4 CLIC6 HENMT1 CFAP47 COL3A1 FRMD1 GRIN3B GIMAP7 DTX4 HES6 GIMAP6 CTLA4 CYSRT1 DHRS2 GPR174 DSC3 FOXD1 HEY2

Column: 42003_2025_9225_MOESM1_ESM.pdf-15-HS3ST6
Genes (66): JAKMIP3 ITIH4 ONECUT1 OTC MYO15A IGFBPL1 LRRC26 IRS1 PARVG ITPRIPL1 KIAA0408 MYL7 INSM1 MDGA1 PABPC5 NLGN4X NPFFR1 MTNR1A HTR5A LCN8 MT1E KCNJ1 NANOS3 LRRC2 ONECUT2 CIMAP1D IGFBP1 MARCHF4 PABPN1L LYPD1 IMPG1 MICA PAQR9 IGLON5 LRATD2 LETM2 LCN2 LIPH KCNH7 NPM2 MMD MYH16 NPAS3 HSD17B3 LURAP1 NINJ2 KRT5 IPCEF1 MUC5AC NPPC NTRK2 ITIH3 PBX4 MPV17L LCA5L NR2E3 NTM LONRF2 KRT19 LYPD6B NECAB2 KLRG2 MX1 LINGO3 ISL2 IRF7

Column: 42003_2025_9225_MOESM1_ESM.pdf-16-PDE4DIPP2
Genes (78): TSKS TMOD2 PIANP ST6GALNAC3 PLA2G2C RSPH1 SLC25A53 SIGLEC11 TRPM2 SNPH SERHL2 TEX26 TEX47 PDGFD TSPAN7 TEX12 SLC24A2 TMEM132D TMEM215 TMEM106A TCEAL6 PLEKHF2 PNMA8C SYCP3 UBD SDC2 SH2D1A SCGB1C1 TLE6 SOWAHA SFTPB UCP1 TAMALIN TMEM200C SCUBE2 SHC2 SHISA7 PERCC1 SMPDL3B RARRES2 SDR42E2 PLA2G4E PRKCG RNF182 SCRN1 SPIB POU6F2 TNR REN SMIM43 MTCL3 RECQL4 TGM3 PROKR1 SCRT1 SULT2B1 SCML4 TUBB3 SLC22A1 TEX35 RBPMS2 TMEM271 TTC6 SPATC1 TRPV4 SOX9 PNMA8A SAXO1 S100A4 SATL1 TMEM235 TLCD3B PVALB TCEAL3 SRRM4 SLC26A9 PRSS50 SLC43A2

Column: 42003_2025_9225_MOESM1_ESM.pdf-17-USP46
Genes (7): WDR64 XKRX ZNF391 ZWINT ZAP70 VSNL1 ZNF300

Column: 42003_2025_9225_MOESM3_ESM.xlsx-Supplementary_Data_6-Supplementary_Data_6_List_of_significant_DEGs_from_MTC_vs_Normal_thyroid_comparison_log2_FC_2_FDR_0_05
Genes (1885): APOL5 NAP1L2 NDUFAF8 KAZALD1 FNDC5 ERBB4 GPR137C MAP6 BEGAIN SETBP1 KERA CDH19 SRPK3 FSD2 PROS1 GIPC2 RSPH4A NEGR1 ADRA1A CD226 DES CNNM3 SYT13 SAMSN1 AGAP1 CYBRD1 ATP1A3 MAP1A PPP1R9A SLC8A3 NEURL1 HGF VAMP8 HOXB2 TSPAN8 CRYAB SLC13A4 TRIM36 BHMT ADAMTSL4 ATP2A3 HCN3 TANC2 PCDHB2 CHGB CAPN11 SLC39A8 GTF2E1 DEPP1 L1CAM COXFA4L2 H4C4 SAMD8 OAT MTHFD2L CORO6 KCND3 BCAT2 GPR179 PLIN1 RILPL2 ALKBH5 MEX3B BSN B4GALNT1 H4C8 CHRNA6 ASGR2 PANX2 APBA1 LHX8 OTOF MATN3 ADM5 BLOC1S3 ARRDC2 CLTCL1 OLFM2 CCBE1 QPCT GPSM3 RASAL1 BHMT2 FBXL16 TMEM198 INSRR CACNB2 MAST1 POLN PCSK1 GNAZ ACAN SCAMP5 SYNJ2 LIPE FBXO5 ACAP1 PNPLA2 ICAM2 CELA1 FER1L6 SPATA31F1 ABAT DLGAP2 RNASE4 ANGPTL4 MROH5 CCDC39 KRT80 IGFBP5 GCHFR AGR2 TRAF5 ENG GABRD HACD4 VWA7 TPST2 ARHGEF15 XKR7 TCN2 CCR4 TST GJA1 TENT5A DUSP4 MGST1 CD53 CALCB MEIOB PIK3CD NMS NPC2 FBXL18 CNIH2 NNAT ADAMTS8 SMPD3 IGFALS IL18BP PTN MYL9 GPRIN3 DYNC1I1 LTBP4 ISL1 MYBL2 ELOVL1 FCER2 RAB26 H3C8 TUB TLE2 NOXRED1 CDK2AP2 PRR5 ABR RILP MGAT3 PLEKHA6 DNAH2 SLC17A9 FGFR2 CABP7 CCDC102A PEX5L TRABD2B HCN4 TMEM232 LRRK1 CKM STK32A PPP2R2C LGALS9 ANO9 HOXA7 DAO NAV2 HMCN2 TCIM METTL27 MCTP2 MAPK8IP1 VTCN1 PTGS1 LAMTOR1 GPRC5B LCN15 OLFML1 CEMIP BCAT1 TWIST2 ZNF19 FAM186B EXD1 SV2B H2AC25 RASGRP3 ETNK1 TRPM3 TNNI3K IL1R1 ITGA10 IGSF11 SULT4A1 MAMLD1 CCM2L IGSF5 TNFRSF13B CLIC2 NYAP2 ELAVL4 ERG SAMD11 H2AC11 NRSN1 LONRF2 CCR6 USH1C ADAMTS17 SCN8A STK17B POGLUT3 CCT8L2 PKLR IQUB RBMS2 MT-ND6 MME SYT4 ELAVL2 TOX DYNLRB2 JPH1 ACSL6 NCF4 DEPDC1B PITPNM3 LCK BCHE SLC6A14 PAQR8 S100B CHST8 CD7 GRIP1 SCGN RSPH9 ACTL6B RDH16 TRPM5 ADAM32 PRDM15 SHANK1 PPFIA3 NAPB IGSF22 PRKCH LIPG UCP2 ABCG4 CCDC85A LGR5 CCL13 PTAFR ATF7IP2 CHRNB4 OSR2 SIRT2 DOK3 CPNE5 ANKEF1 IRX2 MEOX1 BMP5 CLSTN3 LRRN3 EFNA1 MAB21L2 ADGRL2 KCNH2 VCAM1 HHATL PRKAG3 BPIFB1 GMIP BAHCC1 ZNF609 H3C1 SYNGAP1 P2RX2 CLOCK COL10A1 PPM1E CALB1 KRT222 CCDC33 RPS25 THBS4 SFT2D1 DPEP3 GMFG CAMK1D LAPTM5 SYDE2 HRCT1 ATP2B4 ASNS IL18 TEX26 GLRA1 VMO1 RINL CTNNA2 CCDC78 IRF8 SH2D1A CMIP GDF11 SLAMF7 GPR22 SACK1C KLHL14 GPD1 NHERF1 UBASH3A CYSLTR1 ITIH2 VGF LY86 NECAB1 IL33 ARHGEF9 TENM3 ERBB3 ZSWIM5 H4C3 LINGO2 ECHDC2 PCDH17 MYO1B ISLR2 IRS2 SLC16A4 INSL6 HSH2D PNP ALDH1A3 ADAM12 MYCT1 ZNF704 BNIP3 C1S ARHGAP30 FAM32A DCDC2B FAM227A SLCO1C1 ACVR2B HOXB6 CERS4 ALDH1L2 SNAP25 LSP1 STK39 HNF4A SGIP1 PAH SEMA6A CIB1 TMEM151A CD69 CORO1B GABBR1 IL17B FRMD5 SOX12 TLR4 CIB4 GIMAP1 PARVB PANX3 ADAMTS6 OLFM1 SLC27A2 KCNE2 PIM2 SRCIN1 CD27 NIPA1 TNFSF10 FGFR4 WLS STMN3 PELI2 ANKRD61 TNFSF13 EZR CYP2W1 APBA2 RC3H2 THBD NXPH2 F2 CLCA1 PRMT8 LIMS2 TCF7 NOL4 GPR171 EPHA7 SLC29A4 ZFHX3 CD79B REEP2 TUBB4A TMEM35A ATP9A AGT SIPA1L3 XRRA1 ICA1L NEURL3 OSR1 ZNF652 MRPL52 GPR85 IQSEC3 SH3BGRL3 KCNC1 CSF3R SLC34A3 F3 C8orf58 LGI3 PTGDS SMOC1 TGFBR2 NRGN OCIAD2 GPR37 ANKRD33B SCARA5 TMEM178B BEX5 HGD CRACDL NUPR1 DKKL1 SLC26A2 KCNK1 ITK ACADS ACLY ARSH AANAT PRTG LGALS1 LEAP2 SLC18A1 MFSD6L TSPAN2 VSTM2L PCLO SELENOW VPS13D EOMES LMTK2 CTNNAL1 MYH15 TIMP3 RAB11FIP4 RSPO3 ACSF2 C1QA AMPD3 DAGLA CLEC7A H2AC6 SEC16B RAD54B SBK1 KCNA2 IL16 PAPLN HSD17B14 CD72 FGF17 TEC GALNT14 MAPT CPS1 SEMA4D GPX8 SPTBN5 RLBP1 TMEM150C RIMS1 ICAM1 PMP22 MTMR7 PDZK1IP1 H3C3 COL9A2 OSGIN1 RAPGEFL1 H3C10 NINJ1 EPHA6 SAP25 ERC2 C8orf88 FAM186A ADAMTS18 ARHGAP15 GPR132 RBMS3 SLC35F3 MYL5 MLPH GRIA4 MXD1 LRRN2 ARL4D GPRIN1 LYSMD2 CACNA1I CATSPERQ EPHX2 SLC35G2 GSDMA B3GALT2 FAM131C FMN1 GRM4 FANK1 NNMT CISH LRRC1 MED12L HEPHL1 SLC60A2 SPHK1 SCN9A SMCHD1 SLC12A5 MYT1 TLL2 ZNF483 LYPD1 TRIM9 ACKR4 IRX3 UNC5CL CELSR3 DNER KEL FAM110D ETV4 CREB3L1 FGL2 GCH1 MOB1B NUP210L DOK5 PHEX VWA5A MAML3 MYH14 CACNA2D2 CASTOR2 SNX2 ENTPD8 SLC6A12 THEMIS PHLDA1 MICAL2 RPS27 SH3BGRL2 PRG4 TMEM145 TRIM67 PTPRN2 PRKD1 DMXL2 RAB3C PLSCR5 KCNA6 RPS6KA1 RAB27B PI16 CNN2 SPINK8 FLT4 KCNH1 AVIL ADM LTB TMEM130 FAM222A H1-5 RADX MIIP DLGAP3 CACNA1C ANKRD35 SERPINA1 SLC38A4 TBC1D10C PAPPA2 RASSF2 SYTL2 CHRM3 CFAP61 GLUL RIPK4 TBX3 NBEAL1 RPL22L1 MAL ADA TSPAN6 TMEM61 DTX3L SLC44A4 CNTN1 HSPB8 ACACB CHRDL2 CRIP3 TEX9 SYTL3 TBX1 B4GALNT4 ABCC8 BTLA SRRM4 ALAD IL2RG ADRB1 GOLGA7B SYT5 TEAD2 CYP2A13 TNFAIP6 NELL2 NINJ2 ARFGEF3 KLF15 NR6A1 ACSS3 GFPT2 LYVE1 GHRL NLGN2 ATP6V0C GAPDHS TRIM22 SRMS FST CORIN TMEM170B RPS28 TP53I13 RXFP1 JADE3 H2BC8 ZNF862 DNASE2 NFAT5 FAM167B UNC13A RGS9 BARX1 LINGO1 CALN1 C5 CCR7 GNGT2 GRIA1 CLIC6 PCBP3 SORCS2 ALPK2 SEMA3D P2RX1 LTF PLEC FRZB H2BC9 NR1I3 TMEM255A ABCA13 KLHL10 KLHDC7A RIMKLA RFX3 CYP26B1 KCNJ6 LRTM2 PIK3R5 SAMD12 UNC119 PCNX2 AP2S1 CLIC3 CPA5 COL22A1 NCKIPSD USP13 ZFP36 INO80D DTX3 H3C7 TMEM52 HCN2 VCAN OPRM1 GUCY2C TTLL7 DLX5 GYPC STAC2 AIFM3 ORAI1 SH2D3C HIPK2 HAS2 FMO3 CNTN2 SLA SLC35F4 NFASC CAPG FSD1 SNX20 RND2 TNFAIP8 PIEZO2 PCBD1 KIF5A EFCAB5 CPEB3 RUNDC3A RGS8 ADCY1 IRF5 KLHL3 ANKRD24 AP3B2 ATP6V1G2 KCNK2 FOXA1 CELF3 RPS8 HIBADH BTK PRRG4 ADORA2A TXNIP ZAP70 ZNF804B PARP9 SERTAD4 GLCCI1 KIF21A CACNA1B AQP1 APC2 BTBD17 ABCB10 RAP1GAP2 ATP6V1B2 DEPTOR CLVS2 CADM1 L3HYPDH SH2D4A SPINK7 DNAJC6 HAGHL CD36 PDE4C SULF2 INSYN2A FBLN1 TNFSF11 ADGRG5 STXBP6 CCDC160 TRIP6 CES2 CLEC1B SORCS3 FN1 CTIF ZC3H12C CDH7 CHD5 SLC30A2 UCHL1 CA13 MGAT5B MYBPH FZD10 ACTA1 ELAPOR2 EFNA5 COL1A1 KCNN2 CYP27B1 DST DENND2D TBC1D32 PLCH1 NRXN2 SYT7 KLHL4 SIPA1L2 ADGRF1 NKAIN1 TTC38 RGS14 PNMA1 ITIH5 NRCAM RARB GPR63 BTBD16 HUNK BEND4 ELOVL4 LNPEP EXOC3L2 H2AC21 ZBTB37 KCNQ2 EXOC3L4 TNC RTN4RL2 HOXB7 ZNF157 PRPH2 RIPPLY3 ADGRB3 RRAD CERKL CLEC10A JAKMIP2 ALDH3A1 GSK3B ANKH CD300LG EGFL6 CD5L FLRT1 BLNK ELAPOR1 FBXO10 AOC1 KCNK12 INPP4B IGFBP4 LY9 STUM IL2RB KCNJ16 SLC1A3 PLSCR4 STC2 MARCO CDK5R1 TNKS ALDH1L1 TMEM238 ARHGDIB MT3 TUBB2B ATP2C2 DRD2 RHOJ GRIP2 KCNK16 CMTM7 WDR88 RAB6B MFAP5 H4C13 ADAM28 H4C9 C3 FA2H LOXL4 PSD4 SELPLG ANK2 WNT4 GPR52 CPNE7 ATCAY CYSTM1 ELMOD1 ABCG2 CBLN2 NPR1 CXXC4 PDE1C RHBDL3 ANKLE1 TGFBR3 BLK FGF7 MMP17 NCALD SPINK9 EDIL3 ZC3H12D PCDH7 SOCS7 MYORG LPP BBS12 BTNL9 C14orf132 SRGAP1 JCHAIN IKZF3 CRMP1 RIMS3 EXD2 PDE3A HSPA12B PLTP F2RL2 TTBK2 MYOT RYR3 RPS7 ABI3 MFSD8 SLC4A11 VEGFD TMEM71 LRRTM2 CPVL FGD3 SOX4 FLT3 SCNN1D MARCHF2 ISG20 LOXL2 SCAI CPA4 CHAF1A H4C1 CBX6 HJV P2RX3 PPM1H IGHMBP2 SCD5 PHACTR3 C2 TP73 OXCT1 NYAP1 INKA1 PURG RHPN1 BMPR1B PRDM8 NPTXR PHKG1 HOXB4 FBP2 IGF2 TNFRSF14 SGSM1 MAJIN KANK3 CERK SYN1 CNTNAP2 EGF SEMA3G SLC4A10 LMO2 PDE4DIP GYG2 HOXB5 MSANTD1 CALY HDX ALOX15 NEK10 SOHLH1 FAIM2 CPLX2 TDRD12 SLC22A23 SCNN1B LASP1NB GRK1 CSPG5 PLPP3 INHBA UBN2 CRIP1 CD68 PLA2G4F POU2F1 CTTNBP2 GNAQ NQO1 SMO TAGLN3 PLXNA2 OTUD7A EEF1A1 HPCA KRT75 ACVR1B DHRS2 GNAO1 MT2A DKK3 ZCCHC24 SCN4B TBC1D16 CDO1 CCDC175 MCF2L2 KCNJ13 CADPS SELL FTL PLAGL1 RHOG KCNB1 CACNA1A CD209 TMPRSS5 DDIT4L MAP3K9 PSD ZNF521 ESAM RAB3B SLC7A11 CSRNP3 STAB2 H3C13 PDE11A CCSER1 RPS6KL1 TCF4 TMCC2 RAB29 TACR1 ZKSCAN1 SVOP ANXA13 CD82 REEP1 FAM227B RAC2 LMX1B LPAR1 TESPA1 RPH3AL AKAIN1 CD3D CLCA4 KCNT1 ARID5A PKDCC PLPPR2 GPR158 SYT14 LCP2 DLG2 HVCN1 CARMIL3 GRID2 SNRPD2 SNAP91 THBS3 ARL5C ISLR LAT2 PRPH TRIM34 ENOSF1 NDRG2 TBX21 EPHA5 S100A1 MAP7D2 CSF2RB YPEL4 INA DGKE APOD CD1C UNC80 GJB1 NKD2 INSC FAM169A PLIN4 SLC10A1 FMO2 SRL DOK1 LDLRAD3 JPH3 GARNL3 CHL1 TNFSF8 DAB1 SYBU PDE2A CIDEC SFTPC CXCL13 SDK2 MAPK12 KIRREL2 FERMT3 CD38 IMPG2 LMNTD1 TET3 RBM47 CROCC2 DPEP1 EBI3 SYN3 CNGA1 WIPF1 TPBGL FGFBP1 GPIHBP1 C1QB ADAM22 EMB TRIM66 OGDHL KCNA1 ANXA1 SLC7A14 SEMA5A CALCA TSHZ1 LCLAT1 TCF3 UFSP1 TMEM179 SLC6A15 WASF1 ETS2 YBX3 GRIK3 LRRC4B JAKMIP1 PRSS35 ADGRB2 SLAMF1 CFTR CD37 MFRP IL7R FAM3B CASZ1 CPT1C XAF1 NPPC NR2F1 SYNDIG1 KLHL41 BTN2A2 SGK2 ZC3H12B SMIM3 TAOK1 NMB PLEKHS1 XPNPEP2 LCOR ENO2 WNT2B JPH4 ACP6 CTSW KIF1A GNG11 HCST RASIP1 FOLH1 TMEM163 MACROD2 PTPN3 ADAMTS12 HOMER3 GPR142 PTP4A3 SCN2A PGBD5 MAN1A1 ATP2B2 XKR4 SLC2A4 CCDC159 ACE SPHKAP MOGAT1 PDK2 CIMIP2C SLC16A3 WWP1 PTPN7 VTN CACNA1G CCL19 CLEC2D ARHGAP45 STARD8 RIMBP2 ADGRL4 ENO3 RBP7 ASCL1 NOVA1 ASIC4 MAPK10 ZFHX2 PSMA4 MS4A2 HID1 ANGPT2 SLC8A2 SLC6A1 UNC79 GRAMD2A ABRACL MPZL2 CNTNAP5 WDR38 MCEMP1 ANKRD34C SCML2 GINS2 CD2 ARHGEF3 TSC22D4 FMO4 PLPPR3 PALM GLCE HEY1 SLC25A44 HSD11B1 FAM241A EMILIN3 STX1B MAST4 TNFRSF9 ADD3 CIDEA GNG4 TRPS1 ACHE CP CACUL1 DACT3 ABHD2 FOXP2 RASGRP2 CD19 BIRC3 TPH1 SLC9A2 B3GNT4 CFAP74 ADAMTSL5 BMX CORO1A PRCD SEMA3A GDAP1 PIRT APLP1 VEGFC SCG5 CCND3 RNF150 ACOXL SLC66A3 CFAP65 GNB5 H4C14 HSBP1 SLC8B1 NALCN SRGAP3 ABHD15 SEZ6L2 ILDR2 RGSL1 KLRD1 OLR1 ZNF618 GGN FCMR HERC1 KLF4 TACC2 MFSD6 PEAR1 EPHB3 GIPR INSR FEZ1 KCNB2 ACKR2 LRCH2 TNFSF13B BAMBI NANOS3 C1R LRRC49 MRPL41 MFNG AGMO SLC1A5 KATNAL1 TCERG1L GSTP1 AVPR1B LIMD2 LPXN SEZ6 FGL1 STXBP1 LRRC36 ERAP2 MLXIPL DDX43 OAF NRARP CLEC4G TMEM63C GRIN2C KCNJ11 AGER TMCO5A PGAP1 E2F2 LHFPL4 COL28A1 STYXL2 NMNAT2 NOSTRIN SHISAL1 FGF11 KIF26B REM1 SERPING1 PVRIG FBXL22 RCOR2 RASGRP1 CIMAP1A TEDC1 TMEM116 KCNMB2 TMEM47 ITGA2 CA8 SRGN PCSK1N ANGPTL1 TMEM79 ECE2 WAS CXCL12 SLC44A3 H3C6 TLL1 OGN CLSTN2 GIMAP4 VAV3 NPHS2 TMC3 CHN2 MZB1 C10orf95 PDPN RGS16 CD3E SH3BGRL FOXA2 CD22 CD28 EMP3 NTRK1 SULT1A1 KCNK3 CYYR1 NEXMIF HTRA3 KRT20 HCLS1 SLC7A1 FAM199X ASPHD1 TMEM59L CATSPERE SLC26A4 ST18 GRIN1 TXLNB RFTN1 NBEA LAT ST8SIA3 TULP4 LCN2 DNASE1L3 CHRNB2 MARK1 CHST11 KCNMA1 BLVRB MAMDC2 CD48 FLT3LG ARHGAP32 RALGAPA2 PLCB4 CDH5 SEMA3E ARSG LUM KRABD2 SLC24A3 XG UBALD1 GSDME VIT IL13RA2 LRGUK NFATC1 IKZF1 PROCR UBE2QL1 HOXB3 CRYBA2 CCSAP CCDC68 SCN1B NEFH MYO10 PAK3 CYP39A1 SLC28A3 ENPEP SRRM3 ZBTB20 NOTUM CCKBR SLIT2 GDF15 ANKS1B RAB39A UNC5B PCSK2 SOX5 FXYD2 INSIG1 PPP2R3A THBS2 KLK4 C1QL1 NUDT4 ERICH3 SHANK2 TET1 CCL14 PPP6C CSDC2 CLGN MICU2 H2AC7 CHRDL1 PHYHIPL TDRKH PLPP1 PTCH1 TSPAN1 SEL1L2 ABCA5 FRAS1 OASL SLC22A3 SYT11 ZNF275 TBC1D9 DUSP2 CSTA STAG3 NELL1 TNFRSF11B SHC3 TNXB RGN MGAT5 SPAAR SASH3 F11 SYNPO2L KMO RET GALNT9 ABI3BP MPPED1 ACKR5 IGFBP2 NOS1 MALL KIT CLEC3B USHBP1 TNFRSF13C RETN GIMAP8 JAK3 ABL2 GDPD2 VIPR2 CCDC187 PRDX1 TLR6 NRXN1 RASD2 FBXO32 ZMAT4 LSM10 ELK3 TMED8 RIMS2 PPP1R3B TAS1R1 PLCH2 STXBP5L CXCR3 GATA2 MPP2 F8 RASAL3 ABCC3 ACKR1 EFEMP1 GRID1 GZMK RAPGEF4 FGFR1 MAP1B OTOP3 NCAM1 CATSPERT EML6 DUSP8 GDAP1L1 SPOCK1 AMPD1 MEST TMOD4 TENM1 WDR72 RPL9 DNAJC12 SYP TTBK1 ETV1 REC114 RCSD1 SGCG MSMP TRIM63 GALNT15 DISP2 PLCXD2 EMCN DLK2 B3GALT1 ACOT7 FAT1 GPR156 ZDBF2 PDCD1 JAM2 S1PR1 SH2D2A RARRES2 MEDAG PTAR1 PI3 ATP6V1C2 PPP4R4 KCNJ3 GALNT17 CARD14 DDHD1 ATRNL1 TNFSF12 BIN2 CREG2 TRAF3IP3 NR5A2 MEGF11 IQCH KIAA1217 PPT2 PNMA2 DOCK8 RYR2 PTPRN BDH2 TNN MPP3 INSYN2B OMG SERP2 IRAG2 REEP6 GZMB LARP1B KIRREL3 FXYD1 SLC6A9 IL1R2 HOXB8 PAM TNS4 ZFP36L1 MUC20 ADGRL3 GPA33 GRINA KRT23 EIF3K TBC1D30 AMPH FADS1 ANTXR2 SLC34A1 LYZ MAP2 SYK PCP4 PRDX6 AGTR1 TRPA1 CD6 PCK1 SATB2 DSCAML1 RBM15 SSTR2 MCMDC2 H2AC18 NLRP14 SLIT1 KCNC4 PDZRN3 TSSK4 SCG2 TTC9 PEBP1 CFP TRPC5 ASPA ATL1 GLDC HMGCLL1 WNK2 PXYLP1 ADGRG2 POU2AF1 CDK5R2 DDC MMP13 PLBD2 CD3G SYTL5 SNCG UQCRB EML5 C7 SLC36A1 TDRD5 DCN PTPRC CCDC154 SLC41A2 NPTX1 IL24 GFRA4 THPO C1QC MICAL3 TMPRSS6 MTCL2 ANKRD55 ABCC1 IGSF9B NRXN3 S100A2 SERPIND1 RHOH GFRA2 CA4 EFR3B ACOT12 ATP1B2 ABTB3 S100P H1-6 NUP188 ANKRD34B MBNL3 PITX1 ZNF516 GUCY1A2 GPX3 FMNL1 KCTD4 DENND11 PARP8 IDNK KLHL35 TEK PLAAT4 SEMA7A CD84 MCOLN2 PMEPA1 DPF3 TFAP4 BMERB1 ESPN GSE1 IL17RD NETO1 PLAC8 TSPAN13 PROX1 GABRB3 MAGI2 GBP1 KLRK1 GNG3 ART4 TSC22D3 ZNF385B CDH17 SBSPON MCOLN3 PCYT1B CARD11 DCST2 SNTG1 KCNH8 ZBTB7C RGS17 FGF12 ZNF683 PDZD2 TAGAP KCNJ12 FAM135B TP53TG5 PLAG1 BBOX1 IDO1 RTN1 JAKMIP3 KLHL2 GRM7 CACNA1D SCG3 BRSK2 DNAJA4 GABRR2 RIPOR2 LPL OSGEPL1 WNT11 RAPGEF5 MAP4K1 MTCL1 BANK1 COL25A1 ABCC9 ECM2 TRPC7 P2RY10 ZACN COL4A3 RIC3 FHDC1 EHF SIT1 GARIN6 ARG1 PECAM1 IRF4 AFAP1L2 RPL3L GSN H2BC12 PPARGC1A SLC4A8 P2RY2 PDE10A SLC41A3 MAPK8IP2 MAFF FAXDC2 B2M MOGAT2 SOX8 TRIM46 TIAM2 CCDC136 RORA CACHD1 MYBPHL ACTR3B HRH1 FCGRT CAPS LHFPL7 DNAH10 CFAP184 SPTB TENT5B PRF1 ATG9B RFLNA FSD1L TMEM88 CD8A SLC6A17 TSPAN5 EBF3 SIPA1 PIANP PALMD PLPPR4 TTLL10 ASB1 SULT1C4 MYEF2 LRRTM3 FLI1 SLITRK2 SLC9B2 CCDC69 CNR2 DCP2 RNF217 HCN1 TF PLPP4 SYT2 RNF122 MT-ND5 LYPD6 PON3 OMD LEF1

Column: 42003_2025_9225_MOESM3_ESM.xlsx-Supplementary_Data_7-Supplementary_Data_7_List_of_variants_identified_via_WES_pipeline
Genes (508): TRIM27 CYCS GGPS1 AHCY NDST1 OR13C4 MN1 FMR1 VSIG4 PRL ZNF638 LAMB1 GRM1 MTURN PFKFB1 ILF2 PRDM5 COL11A2 DYRK1A MYH4 PER1 SLC22A4 SFPQ KRAS FOXA2 KCNH6 LRRTM1 ZNF300 PARP15 PIGX RANBP2 PTCH1 RBM4B GNAS SMARCA4 PHF3 MXD4 BCHE WFDC9 TOP3B PRRC2B TLR2 IRF1 HNRNPF FAR2 THRAP3 SOCS2 CABYR SLC17A9 HNRNPK ALOX15B TADA1 PSMD2 CAVIN3 MARK1 WBP1L PDIA3 DYDC1 NUP153 TMEM169 EPHA7 SPEM2 HEATR3 METTL16 ZNF789 MXRA5 ENKD1 WNK3 OR2G6 IGFBP5 G3BP1 KLHL11 ALDH18A1 MAN2A2 SALL1 FBXL15 AMD1 SMAD7 CELSR2 NUDT15 ZDHHC12 KCNK2 HDGFL2 PTCHD4 HINT2 SH3BP4 SMARCD2 ABLIM2 SCYL2 UBE2E3 HNRNPH2 ADA EEF2 ARL6IP6 CHTOP TEX2 CDCA3 SLC25A39 PCDHB1 BRINP2 ST8SIA3 OR10K1 HTT MYO6 PSTK KIF1B EI24 KLHL36 FZD2 FBXW2 OR4S1 ZNF227 FAM91A1 SCN9A GRAMD1C MKRN3 ZNF428 AP2M1 TSHR FOXI2 ADAMTS18 MMADHC TSHZ3 IGSF9B HSP90AA1 MX2 NHERF1 MCHR2 ATMIN SLC26A8 PGBD2 MARCHF6 CACNA1H LARP6 DMBT1 PPP1CC CAMSAP2 SPARCL1 VPS53 CAVIN1 P2RY6 DBN1 EEF1A1 ZNF234 ADGRB1 MUS81 TDRD5 MACF1 ADAMTS9 ADAM30 OR52A1 ANKRD24 OTP PYGO2 RRM2 ABHD18 SND1 GRIP1 CROCC TCERG1L COX14 BARD1 OR13D1 ATP5F1A SUGP2 ZNF398 MKI67 KATNB1 SCN7A AKR1B1 DNAH9 DPPA5 CXXC1 OR2W1 MAP1S HNRNPM CRTC3 TG MUTYH AAK1 WNT4 CPO NAP1L3 HSF5 DLX5 ENGASE IPO9 PCDHGA1 KRR1 ALDH1A1 TRIM41 BCCIP ARHGAP21 OR52B6 MARK2 DNAI4 ZFHX3 CHRNE ZNF543 ATXN7 PRPSAP1 DRP2 ZNF281 HMGXB4 TAOK1 RUNDC1 ZIC5 CACNA1S ZFPL1 NUDT6 CENPF PRR32 EIF3D CDK4 ROBO2 GALK1 PTPRA FBH1 NR1D1 VWF HAS3 MAPT ADCY1 ATP2A1 ZCCHC10 MUC5B GTF2F2 APBA1 PLXNB1 JAKMIP3 DNMT3A KBTBD6 OR51V1 TGM7 RNF10 JAZF1 QRICH2 HLA-DQB1 SCN5A PKHD1 PTPRZ1 ZNF226 CABLES1 ACD USP42 AXIN1 APC2 DNAH12 MGA ULK4 ALOXE3 MRO GAS2L1 ADGRE2 KCNC2 XIRP2 HK1 SLC39A13 POLN CARD6 TUFM NEB INTS1 MROH2A ERF GUCA1B TRAPPC2 AWAT2 VCAN WDR81 DGKK OR1L8 BAZ2A PRKCSH HAX1 PAPPA2 NOP16 ZC3H12D NT5DC2 ARAF DEAF1 ADCY2 HECW2 FARSB CKAP2 FRS2 ZNF471 ZNF804A PPARA NOTCH4 ATF4 TUBB6 ESR1 MYNN INTU RFLNB HELZ2 HAS2 MPP3 SOCS6 MAP3K1 TGM3 NUMB DNAJC1 KBTBD7 FAM193B NF1 PPL AREL1 PEAK1 CDCA2 CAPN13 KMT2A PCDH1 VPS52 COL12A1 KAT6A OR4N5 OR52N2 ATP1A2 MORN3 DNMT1 GPATCH4 OTUB1 SACK1B STAT2 MGAM SYT7 COL9A3 RAG2 RNF114 PDCD2 ARHGEF15 RBMS2 KLK8 TMEM229A KY GPR26 OR5B2 OR4S2 NOTCH1 DHX9 RAB1B ALDH6A1 SHANK2 ASZ1 VCF1 NKX2-4 JADE1 CARMIL2 GRK5 CADM2 DET1 EXTL2 ZCWPW1 NEUROG3 THOC6 SLCO5A1 AQP11 HSP90AB1 PTGIR SPIN1 QRICH1 CDH13 DDX18 TUBB1 CACNB4 TARDBP HCN1 FDPS KDM8 SOCS5 CGGBP1 NOTCH2 FNDC3B USP19 NFKB2 KCNH8 TLCD3A PCDH7 CCDC77 CS PIK3C2A FTL KCNA6 LONRF1 AHCTF1 HMCN2 TNFRSF1A OR9I1 IL36R PKD2 GPI WDR77 TNN GAPDH RBM12 NUP210 NIPBL GET3 RTCB CLCN3 PCDH20 COLEC12 TBCCD1 HYLS1 FBXO34 PCDH10 SALL4 SOD2 DMP1 HS6ST1 KCNC4 RAN HNRNPH1 WAPL MSH6 FMO3 ST14 KMT2B HESX1 ATP2B4 HSPA12A MED7 AHNAK TSHZ2 SLC9C1 TMPRSS11A MEN1 ACTRT1 NR4A1 CEBPZ DPY19L2 ODAD1 OR10AD1 CRLF3 CLDN6 USP49 PLA2G3 MAST4 DDX25 KIF20A PLPPR4 TGIF2 OR10A4 FLRT3 NRP1 CCPG1 PLA2R1 KCNA1 ZNF217 NUMA1 EIF4E2 NMT2 H2AJ OR1E2 AGO2 RLIM CCN2 SRSF9 TLDC2 AMBRA1 TRIML2 ADAMTS16 BRI3 CEP192 MRPL57 NECTIN2 CHRM2 MRPL43 PAX7 KCNJ9 FZD5 HMGCS2 KDM6A OTUD7A FCRL5 BAG6 SLC43A1 TRPC6 TMEM132B DCLRE1C COG2 GRM8 KNOP1 NEK9 CREBBP MIEN1 PFKM SIGLEC6 ITGAM SEC16B POLR1A PGD KCNS3 HNRNPH3 CSMD1 STK11IP RBBP4 FZD1 CEACAM20 PALLD MYH7 ZNF791 SAFB MMACHC ITGB8 DLGAP4

Column: 42003_2025_9225_MOESM3_ESM.xlsx-Supplementary_Data_8-Supplementary_Data_8_List_of_variants_identified_via_RNAseq_pipeline
Genes (1140): ZNF282 RNF213 WDSUB1 TFPI CLEC11A SEC22C MSH3 MED25 FNDC1 FRRS1 ANKRD17 RWDD2B R3HCC1L MAPK3 ZBTB3 CDK13 CALB1 AOC3 DDX24 ABCC9 ABCB4 ZMAT1 JCAD HOXA3 MLH3 MYO7A ARFGEF3 IARS1 SGPP1 HEG1 SLC9D1 FLT4 MAST4 GALT PIK3C2B CCS KCNH3 MT-CO1 CLIP1 THBS2 ERBIN LRG1 DPP9 CACNG4 TTBK2 APBA1 HMOX1 PRKACB TLN1 TESK1 ODF2 RLF CPED1 PBK MINK1 XPO5 NUP153 PCNT TLK1 CWF19L2 DYNC2H1 ZNF214 RERE SLC4A5 PNMT CENPF GIPC1 MRPL18 ZUP1 ECE1 NRARP ERRFI1 APOM SPON1 LRIG3 LONP1 SHROOM3 IFT172 SLC24A5 LTBP3 NPTX2 THBS1 FAT3 C1S OAS2 NAT9 TM2D1 GGA3 GARRE1 FTSJ3 NR2F2 TAB1 ZNF579 DCTN1 RPL15 SCLT1 UBE2Q2 QRICH1 SMAD7 GMPPB ZSCAN22 IFI35 BUB3 TUBA1A PRRC2A ZC2HC1C INPP5E DYNC1I2 CYP2U1 TCEANC GBF1 AREL1 PEX19 FKBPL KIRREL1 TINAGL1 FLNA ECE2 ZFAND4 ESCO1 NECAP2 LEMD3 LDLRAP1 INSIG2 REPS2 TRIM59 PPP1R9B MAP1S MNDA CNOT12 FIGNL1 CRTC2 STAT5A PABPN1 DAB2 DUS2 EPHB1 ARHGEF3 SERPINE2 SMARCA4 DGCR8 STARD3 MCF2L ANGPT4 MKLN1 MTCL1 MYCBP2 POLQ SIRT6 SPIRE1 ARRB1 ENY2 PODXL MTCL2 NEIL1 ANAPC11 ARHGEF17 ZC3H14 SYCP2 ATP13A4 CASP8AP2 GAK NNAT GNG4 SLC19A2 PKP4 RANGAP1 PI4K2B USF3 VPS72 TRMT11 ALAD GMNN DENND4C SLC37A1 MPP2 CCR5 ADM NOLC1 TLE4 TEP1 SMAP1 FBN1 VIT KREMEN1 CADPS SCYL2 ADAMTSL2 NFE2L2 DNAAF10 MYO5B ZNF394 ACSF2 TRPM3 ANGEL1 MED23 UBR4 AHCTF1 USB1 IRF2BP1 LRRC8C KIF20B HSPBAP1 ID4 INPP5B CWC27 PDCD4 BICDL2 SBF1 ABHD3 DAGLA FBRS INTS1 KCNIP1 PCDHB7 TTC39C COG1 EEF2 SNX7 CNPPD1 ERN1 MCAM YIF1A ZNF839 AKT2 RAB40C COL15A1 TPPP3 MXD4 KMT2A GPIHBP1 KRAS ADAM21 RETREG3 MRPL57 NACA2 USP36 SLC12A6 NF2 PPARGC1B BCAT2 ARHGAP35 FUCA2 TMOD2 SAP30 PRKAG2 DCLRE1B EXD2 TTF1 FMNL2 KLHL21 MTHFD1L BICC1 RECQL5 SYNPO XRN2 SMC6 FN1 SLC35A4 ATG10 DNAJB2 PPP6R3 TUBB2A CBLL1 CNTRL GNPTAB ALMS1 ABT1 FRY LDB1 PPFIBP2 TGM3 BAG4 POLR2A ENTPD6 SLC44A4 EFL1 SHPRH KRT14 SECISBP2 MRRF STAMBP NOL3 TOGARAM1 KRABD2 NAV1 IFT46 COASY UFL1 DNAJC4 ADAMTS15 SASS6 MARK1 ARMC9 BEX4 SLITRK3 FZD2 EIF3F YTHDC1 SLC5A6 CASTOR1 TNRC18 MACC1 GALK1 NBAS NXF1 PLCG1 LAMA4 THADA EEPD1 WFS1 MAST3 PDZD2 FADS2 GXYLT1 CCDC9 ZNF346 ABHD14B AGPAT3 EP400 PEAK1 PLXNA2 TXNRD2 MOB3C MOCS2 IFT56 DST MAN1A2 PIAS3 PPM1D PCDH12 ERBB2 BCR CTNNA1 YARS1 CLOCK MAN2C1 PSD3 LRRN1 RASA3 NR2C2 TRA2A HTT MED13 PPRC1 SOX8 DMTF1 TMEM132B MOV10 UBXN7 CDC42BPB UCP2 AMPD3 ATG3 MSANTD3-TMEFF1 RTN4 DDX49 LYZ COMMD3 BCL7B ANK3 EVI5L FHOD3 CCDC125 PLXNA3 RNF216 HSPG2 CCAR2 ASXL1 ITPR3 ALDH1A1 SAMD9L TUBGCP6 TRIM9 RING1 GJC2 NCBP2 NCLN SGSM2 SLC2A4RG SACK1F PDE4C HMGXB3 DUSP14 INTS6 IGHMBP2 DENND2B RYR2 DIAPH2 FLVCR2 ERAP1 CDC40 PKP3 EBNA1BP2 SYNE2 BCLAF3 NOP53 DDX1 ZDBF2 RAB23 TNXB PYURF CCDC50 ARFGAP3 USE1 MGA RTL6 TP53 DDX31 TRAK2 LRBA DCAF5 NUMA1 DCP1B FBXL18 FNIP2 FEZ2 ZNF7 ATP2B4 AKNA EPB41L3 MMRN2 CEMIP2 SMCHD1 SRP68 POLDIP3 TOP2B RELN RNPEPL1 SASH1 TPK1 ITPR2 NAIF1 RCAN3 UNC5C MIOS PCM1 REST DOCK11 DNAJC8 MRE11 FAM13A MT-ND5 RBM33 FBL EXT1 DOCK10 KIFAP3 GABRA3 GOLGB1 BOC POT1 LIG1 MRPL15 ABCB1 MAP4 PHYH RPAP1 DNTTIP2 DPP7 SAP130 TTC21A TAF3 JADE1 MAP1B KMT2B TNRC6B SEMA5A CLHC1 CDH2 CNNM2 CACNA1D EXOC4 ZNF521 ZNF451 TANGO6 NDUFB2 ZFPL1 NHSL1 MORC3 ARAP1 INTS13 ZNF596 ANXA4 SFPQ PLCB3 FUBP3 OTUB1 THEMIS2 DDIT4 GPCPD1 OSER1 ZZZ3 CFAP99 ITGB4 HIVEP1 CAVIN1 PTPRN WDR59 DIDO1 SKIC2 FSTL4 RNF19A PPP1R10 DELE1 RPL17-C18orf32 MTA1 KLHL42 IKBKG EPSTI1 LTBP4 ATF7IP QSER1 FES IMPDH2 PHC1 DENND2A ZFHX2 TPP1 SPNS1 MXRA5 WAPL SERPINB5 QKI ESR1 FOXP4 SERAC1 PRKD1 DRC3 FXR1 E4F1 TDRP PACS2 KIAA1549 MTF1 ACTA1 PUS7L KIF1A SALL1 XYLT2 EIF2B5 ADRA2B WDR33 PCGF3 TIAM2 CRYZ OCIAD1 MAN2A2 GGNBP2 ZNF618 PER1 NRCAM TBC1D25 MAN1B1 STC2 PBRM1 WWC1 SBNO1 CRYBG3 BMPR2 ITGA1 DISC1 MCCC1 FBXO42 CELSR1 SNF8 TRIM24 ACAP1 CKAP5 ZNF146 MZF1 ACTN1 PLD1 GNAS POLD3 SRSF1 NSMCE2 ADA ZNF790 UTP20 UBE2O TEX2 EP300 TACC1 CALHM5 PSTK BLTP1 TOPAZ1 MPP3 TUT4 CUL1 SLC11A2 NFATC2 SMG1 MARCHF6 SMC1A VPS9D1 FASN REPIN1 RGS2 ELP1 NCOR2 TAS2R39 ST6GALNAC1 CDK5RAP3 BPHL LRP12 PCDH1 GCC2 JUP SLC66A3 IRAK4 TP53BP2 CSKMT PLOD1 GNA13 FERMT2 LONRF3 PTPRB MAP3K20 TAP1 SLC17A4 PFDN2 SAA1 NSD2 UROS NFIC PTPRA PPP6R2 EHD3 ZNF236 SLC4A1AP TJP2 CRLF3 ZFYVE26 LAMC1 DCP1A MAFB MACF1 SCPEP1 SARAF ADAM8 RYR3 SGPL1 ZNF300 UBIAD1 RASGRP4 CLPTM1L ZBTB47 CSF1R AAGAB CCDC61 APPL2 GRK5 FLVCR1 TTC33 LRPPRC SLC6A8 ERCC4 KANSL1 IQSEC1 VAV2 SFTPB MEAF6 PPP1R26 FBXO8 IGF2R ZNF143 CCDC157 SOX4 TOP3B DYRK1A TPRA1 GLG1 NOP9 COG3 UBA1 SIX4 DNAAF3 PHYKPL ATP1A1 TMEM94 RAI1 SNRK PAX8 UBR7 LAPTM5 TP53I13 MAP3K9 FARP1 NSF PLD3 CTTN RPL36A-HNRNPH2 ARL6IP4 SLC16A1 UBB XDH PDS5B BMP1 DGKZ ANKFY1 PCDHA5 GRHL2 ZFYVE16 TUBB2B INO80 ARHGAP32 HLA-DQB1 RPL3 NCOA3 TRRAP TRIB1 CFAP46 STXBP2 IRAK1BP1 CAPN5 PRUNE2 RASSF7 MYO1C HINT2 SORL1 HECTD4 GTPBP1 TCAF1 ADAMTS4 EDRF1 MSANTD4 SLC25A39 PDIA3 KMT2C FKBP2 ZNF219 GNG5 CHN2 NHSL2 RIN3 RFX7 XRRA1 TCF20 MEF2C ANGEL2 INPP4A USP20 RTTN PALM2AKAP2 ZFP69B TRMT112 PRDM4 MCM9 RIT1 SDCCAG8 INTS4 KRT75 SDK2 SART3 BZW1 MRPS31 ZNF205 CASKIN2 TMEM259 NRP2 HNRNPLL LPAR3 KIAA0586 PMPCB ITGB5 GBE1 RANBP9 IRS2 MTBP FAT4 OPA1 PDXDC1 BTBD9 TGM2 LATS2 SRL CTDSPL ZNF622 IFFO1 TMEM245 CTBP1 TAF6 STOX2 TTYH3 NPC1 ABCA13 EXOC6 CIAO3 ESR2 SNX21 TSSK4 CIAO2B TACC2 AIFM2 PIP4K2A OBSL1 POLR3E CCNY HPS4 EIF3J DOCK6 ZFP36L2 RPS6KC1 MTARC2 PLIN3 FOXO1 EXOSC10 TNPO2 TAF6L SCARF1 ACLY FAM120A HFE TRIM36 MX2 GLCCI1 NECTIN2 HIVEP2 NUDT16L1 AMFR POR BLCAP PSMD2 KAT2B FAM169A VWF DNAJC16 USP19 YEATS2 CPSF7 CLASRP AGA GZF1 TIMELESS CUTC COL12A1 COL5A3 ACOT6 KDM8 RHBDL3 BLVRA ABLIM1 VPS13A ZNF23 BTBD8 MATR3 SAFB2 DENND2C LAMC2 ASTE1 PTPRJ MLLT10 ODAD4 SLC26A2 FAM91A1 SLC25A11 IBTK ASPSCR1 WDR26 MBNL1 HELZ KAT5 FANCG PCYOX1L VAPA PARVB CUEDC2 RIC8A URB1 TNRC6A MPDZ BPTF CCDC9B GINS1 TOR1AIP1 KARS1 PFKFB3 FOCAD SWT1 DCAF17 MDN1 USP11 SYPL2 ICE1 RBCK1 CHD4 PBX4 DCAF1 MTA2 LUZP1 MATN4 VPS11 TFIP11 GSN PHB2 HNRNPL KCNA6 SPOUT1 TBC1D5 PHLDB3 MFN1 PEG3 MAEA TRANK1 TGFBR3 KDM6A CPEB3 MDC1 LRRCC1 PRKCSH CHD8 RC3H1 NDST1 PNPLA7 ZCCHC7 CEBPZ NR3C2 RASAL2 GRINA YWHAH CTTNBP2 ZNF783 KLHL26 ZNF292 MAGT1 TOB1 GTF3C1 TASOR2 OSGEP ATP7B SLC1A5 ARID1B ATXN7 TRAF7 SDHAF4 ZNF311 NOL6 NME1 NMT2 RBM28 CANX KCNA5 ATG4D SLC30A1 UBE3B PAPOLG MAP2K1 TBC1D32 SYT2 ARHGAP20 PLXNB1 SP3 BRF1 CXCR5 ZNF217 TG TPR OSBPL1A FCHSD1 ZFPM2 SEMA6D CCT2 CEP70 TPCN1 AMD1 ATM SLC36A1 USP54 MAPRE2 AHDC1 PLEKHH3 KLF15 KMT2D CSPP1 TCF19 FBH1 DEPDC1B SLC2A4 PNKD SYNM ROBO1 INPP5A CHCHD3 AHNAK EGF ARFIP1 COL14A1 NFKBIZ FBXO27 TRIM4 TRIM47 CEP95 STK11IP APC2 SLC12A9 GRIA4 MEF2D COMMD5 CHD3 TLCD2 SNX13 KDR KCNC4 LYRM7 CCDC59 CSNK1D MIS18BP1 PARD6A WASHC5 RPS6KA6 PHF3 RPS6KB2 ELP4 SCLY RIF1 QSOX2 LIFR SRRM2 TRAF3IP2 PKN2 ELL HAUS5 LGALS3 ECHDC3 TLR5 RET MRPL38 ANAPC4 VWA1 ANO8 MARCHF5 PRKCD PIK3C2A STXBP3 CDK20 LIMCH1 TMPO CHD2 ECPAS GRIA3 SDC2 GCC1 PIGQ MECOM CABLES2 PATL1 SPRYD4 MROH1 USH1C KAT6A UPF2 DIP2B G2E3 NOAZFP SPATA6 TUBB4A ZNF316 NES C1QBP PADI2 PPP2CA TNIP1 CERS5 EPG5 WDR90 TMEM120A ALDH1A2 NVL CPAP MTURN SAMD4B HDAC9 ANP32A ESPN LRP3 PTPN11 NSUN2 DOCK5 ITGAV PTCH1 PHLDB1 KDM2B TBC1D16 OPHN1 NUDCD1 AGPAT2 CLSPN GRIK5 RUNDC1 ZFYVE28 RNF220 SMPD2 ANXA11 VIL1 PEX3 PFKL WDR24 TGFBRAP1 LBP DNAH11 RUFY2 ITPKC CALCB CRYBG1 EMILIN1 KY PLEC PEX1 HIPK2 GRHPR SLC7A7 VAMP1 AKAP11 ZCCHC14 CSPG4 RFX1 MADD USP42 ABHD16A ADRA2C RCC2 STRADA DTWD1 ENGASE MEN1 ANKH FAM8A1 NUP188 GAS6 SPATS2 ARHGAP44 SPTBN1 DHX15 YTHDF1 NOSTRIN NF1 NME2 DMWD

Column: 42003_2025_9225_MOESM3_ESM.xlsx-Supplementary_Data_9-Unnamed_2
Genes (12): GRM8 KALRN DCBLD2 GAR1 GALNT6 OS9 TBL1XR1 ZRANB3 ZGRF1 GNAS TSPAN8 EBF2

Column: 42003_2025_9225_MOESM3_ESM.xlsx-Supplementary_Data_9-Unnamed_3
Genes (13): BIN2 RRH ZNF800 KIF19 R3HDM1 ROBO3 WDSUB1 TG FGFR2 RAB3IP CDC5L MDM2 PAX8
